Gene lists read by software from the paper's tables and supplementary files (Rummagene). Names were converted to human gene symbols, whatever the organism studied; row order is not kept.

Genes (16): BIRC2, BRCA1, COP1, MDM2, MDM4, MEX3B, MEX3C, MGRN1, MSL2, MYLIP, RAD18, RNF157, RNF4, TRAF2, TRAF6, XIAP
Column: v1.xml-Table_1-Gene

Paper: PMC4221809
